Paper: PMC10619618
Source: Rummagene, which extracts columns of genes from supplementary tables. Genes are given as human symbols even where the study used another organism, and not in the table's order.

Column: SC-014-D3SC03725H-s002.xlsx-GPCR_CD_antigen_Transporter-Unnamed_10
Genes (107): CD82, CD36, FLT3, BSG, CD70, TNFRSF21, CD83, CDH2, KIT, IGF2R, TNFRSF10D, CD81, MRC2, IGF1R, PLAUR, MST1R, LAMP1, LEPR, ATP1B3, NT5E, CD44, ADAM10, IL17RA, LAMP3, NECTIN2, HMMR, TLR4, CD274, ABCB1, ERBB2, CD151, THY1, MME, SIRPG, ITGB1, GGT1, CD9, ANPEP, SLC44A1, BCAM, LIFR, FGFR1, ITGB3, IGSF8, CD320, INSR, PVR, IL6ST, L1CAM, PTPRJ, CD55, MELTF, SEMA4D, FAS, ITGB4, TNFRSF10A, CLEC4D, LRP1, FZD4, CXCR4, JAG1, THBD, ITGA1, PTGFRN, PRNP, TLR3, SIRPB1, TNFRSF14, TNFRSF1A, LAMP2, TLR6, MCAM, ADGRE2, TNFRSF10B, MUC1, NRP1, CD302, CD58, ICOSLG, NECTIN3, CD59, CD109, TNFSF13, CD276, IFNGR1, ITGA6, ICAM1, SDC2, CD68, ALCAM, CD74, BST2, CD63, ITGAV, CD14, TFRC, TNFRSF12A, SDC1, ITGA5, CD99, CD47, ICAM2, F11R, CD46, CDCP1, F3, BMPR1A

Column: SC-014-D3SC03725H-s001.xlsx-Marker_organelle_MPs-Unnamed_2
Genes (81): EMC1, NUP210, ERGIC3, SEC22B, CAV1, ADGRE5, EMC2, SUN2, SAMM50, TMED4, TMED1, YIF1A, COX5B, GOLIM4, COPE, SNAP23, NUP155, NUP85, VAMP7, TMED7, YIPF5, EMC10, COPG1, NUP133, ERGIC1, SYNJ2BP, MMGT1, COX6B1, RTN4, RTN3, EMC3, VAMP2, TMED5, NUP107, GOLM2, MFN2, TMED2, EMC6, ERGIC2, VAPB, EMC7, EMC8, GOSR1, STX12, CD44, ATP1A1, EGFR, COPB1, GOLGA2, YIF1B, TMED3, VDAC1, SUN1, TMED9, TOMM5, VAMP3, STX5, EMC4, LMAN1, VDAC2, CANX, LAMP2, LAMP1, NUP93, IGF2R, GOLGB1, VAMP8, ACSL4, TOMM70, COX6C, HSPA5, GOLM1, NUP205, NUP98, VAPA, COPA, TOMM22, NUP62, CDH2, TOMM40, TMED10
